Source: Rummagene, which extracts columns of genes from supplementary tables. Genes are given as human symbols even where the study used another organism, and not in the table's order.

Genes (6): ARFGEF2, FN1, PRMT5, MET, ARNT2, RTN1
Column: fonc-11-697747.nxml--Gene_symbol
Caption: in HCC drug resistance has become a focus of research in this field ( **Table 3**)  Deregulation and roles of circular RNAs in drug resistance of hepatocellular carcinomaWnt/β-cateninNOR1PDK1POU3F2RUNX2EIF5A2E2F1YBX1β-cateninUpSnail/DPP4/CXCL10

Genes (57): HAMP, CDK16, TMED2, REEP3, BAG5, RUNX2, SNX5, YBX1, TACR1, HDGF, ANXA2, ALKBH5, AQP3, CCNB1, HOXA1, NAP1L3, YWHAZ, BAK1, FOXP1, E2F3, RNF38, SRSF2, DKK3, HMGA2, CXCR4, E2F1, FOSL2, PDK1, PCK1, BTG2, ZEB2, CAB39, TRIM23, ICAM1, GUCD1, ZWINT, MTA3, CDK6, ADAR, USP21, POU3F2, IGF2, SOX9, MAP3K2, LRP6, EIF5A2, TJP1, TIMP3, RAB1A, GPX4, MET, MECP2, LIFR, TCEAL1, MAP2K1, PIK3R3, GRAMD1A
Column: fonc-11-697747.nxml--Target_genes_proteins

Genes (6): POU3F2, EIF5A2, PDK1, YBX1, E2F1, RUNX2
Column: fonc-11-697747.nxml--miR_target_genes_proteins

Paper: PMC8284075
